Paper: PMC7738996
Source: Rummagene, which extracts columns of genes from supplementary tables. Genes are given as human symbols even where the study used another organism, and not in the table's order.

Column: jcav12p0428.nxml--Gene
Caption: sec and 72°C for 30 sec. Primer sequences for qRT-PCR are shown in Table **1**  Primer sequence for real-time PCRDLEU2CDK6CDKN1AZEB1ZEB2β-actinU6GAPDH
Genes (5): CDK6 CDKN1A GAPDH ZEB1 ZEB2
